Source: Rummagene, which extracts columns of genes from supplementary tables. Genes are given as human symbols even where the study used another organism, and not in the table's order.

Genes (5): H2BC3, H2AC14, RRM2, H3C3, H1-5
Column: ALZ-21-e70982.nxml-TABLE_3-Ensembl_ID

Genes (32): H2BC13, H3C12, H2BC12, H4C11, H2AC11, H3C2, H4C4, H3C3, H4C9, H2BC7, H2BC10, H3C8, H4C12, H2AC12, H3C11, H3C1, TPX2, H2BC9, H2AC13, H2AC14, H2BC3, KIFC1, H1-5, H4C1, H2AC4, RRM2, H2BC14, H2BC11, H2AC16, H2BC17, H3C7, H2AC8
Column: ALZ-21-e70982-s001.xlsx-Grey60_transcript_associations-Table_S2_Grey60_module_transcript_associations_with_brain_amyloid_at_FDR_significance_levels_p_fdr_0_05; ALZ-21-e70982-s001.xlsx-Grey60_transcript_associations-Unnamed_1

Genes (1464): MMAB, CTSO, NRM, MAP7, SPNS2, TOM1, HDDC3, APBA1, WWP2, SDCBP, C11orf58, UHRF2, AFG2B, PDZD7, GIGYF2, NRAS, PDGFRB, TMEM18, CAPZA2, SBDS, CDV3, VTN, CD63, SIN3B, SOCS2, CYTH3, CCDC9, DAZAP2, MYB, CDK5RAP1, NGRN, TIMCC, CHST10, SMIM20, HSPA14, CHRNA10, NCK1, VBP1, SMURF1, COPS2, NOL11, RGS16, SLC50A1, NPTN, SYT2, RNF139, MED13L, CCDC57, SMC5, TRIM59, GINS3, TUBA4A, BDH2, RPL23, MRPL13, GABPB1, RSL24D1, TNFSF15, FGD3, CTDP1, RAN, RUSC2, THOC7, RBM8A, RBPMS, ZSCAN22, VPS29, SCAF8, ACE, H3C2, SLC30A6, LIMK1, EIF2S1, GPATCH1, RPAP2, SYT11, SLC52A1, TOMM40L, DNAJC11, TBC1D5, ARID1A, C12orf43, GALM, MED22, RFX1, ACADM, UPF3A, WDPCP, JAK1, CMTR2, PPFIA1, POTEJ, HYCC1, TMPO, SPTBN5, SPINT1, RTL5, CEACAM8, SEC63, CGGBP1, STX5, ZNF250, CD69, TGFBR2, RRM2, ZNF879, HOXB3, FEM1B, HSPA4, TANC2, SEMA3C, MCM4, FAM193A, SPDYE18, H4C6, BOD1, SCOC, RABGGTA, WDR5B, ZNF775, TMEM167A, PAN3, TIA1, MRTFA, TMEM128, FXN, ARL13A, GPR153, LMBR1L, PLET1, EYS, MSH2, ZNF268, POTEE, H2AC14, LILRA2, PCBD2, H2BC17, H2BC13, CCDC171, NLRX1, CXorf58, ELMO1, UBTD1, CORO7, UBA6, ENPP4, KLHL17, ASF1A, MIER3, RAB6A, PARD3, PGM1, ZNF518A, PAXBP1, CHORDC1, EIF3E, RBM47, ITGB1BP1, MAMLD1, DTX2, BIN3, MAML3, ZNF25, ERC1, LRRC17, PIGS, STX11, ATP5ME, ARLN, PITPNM1, TRPM7, MSTO1, TIMM44, CRIPT, HDAC2, GREB1L, NLRP1, AMDHD2, UGGT1, CYB561, TAF9, GIT1, ADTRP, SMARCA5, ACBD6, MZT1, SEC16A, RBM17, CBX3, INTS1, ZDHHC21, DOCK2, ACTR6, TRNAU1AP, PHF2, ABCA1, WDR7, IMP3, RFX3, COL4A3, NT5DC1, PHTF2, WDSUB1, HNRNPK, ZNF317, MOB3A, PRSS53, ZNF134, DUSP5, GNPAT, IER5, UGCG, PHF12, ATP5MF, ELP5, CENPC, ZNF236, ZNF583, HPCAL1, PLK1, UGGT2, TIMM10B, DACT1, PIGC, B3GALT6, FAM120A, WIZ, ZNF91, BICRA, RAVER1, ARID5B, RWDD2B, SPIN2A, ARHGAP26, APOBEC3D, SPI1, EDEM3, SACK1G, GTF2H5, ATP8A1, R3HDM2, HSF1, SDF2L1, SYNCRIP, IMMP1L, PLEKHA3, PELI2, ARHGEF11, ERCC2, PRKCB, BARD1, PTGES3, TIMM13, ZFP3, SOX10, STRN3, LOC102723996, SLF1, MSRA, BTF3L4, H2AX, HNRNPLL, ZBTB33, CDC20, BMP2K, TTYH1, TAF13, ZNF497, SYNJ1, CSRP1, SETD1B, PTPN4, SFSWAP, ITM2B, NIPSNAP3B, HMGB1, RBM7, SREBF1, S100A5, JARID2, SOCS1, ZDHHC11, IPO8, ANGEL2, CUX1, MRFAP1L1, SIK3, CIB1, TMEM50A, TXK, ZSWIM4, ZNF813, ZNF619, MRPL19, RAF1, MAP1B, DARS1, PTP4A1, LYRM2, ERN1, BNC2, ZNF260, GRTP1, SRSF6, GNRHR, ZDHHC11B, UBOX5, NIPBL, SMPDL3B, PSPC1, GPRIN3, CASC3, RERE, TTC14, ZNF621, LDHA, ATG2A, BFAR, TUG1, ZSWIM5, CALCOCO1, PPP1CC, HPRT1, CASP3, CCN3, SDHC, PPP3CB, ZNF175, COPS8, GGA3, COP1, MLC1, SCAP, SREK1IP1, CFAP97, GPHN, UBE2K, RFLNB, RPGRIP1, NPHP4, ARHGAP25, SS18L1, NADK, ZNF292, ZNF302, GBF1, EEA1, REEP1, CTSG, PTPN2, INTS6, TNFRSF10C, TRAPPC9, ITPK1, CCNT2, ATP8B3, PPM1B, ARL4C, NUTM2D, PZP, PIP4P2, TMEM97, THAP8, PI4KA, C21orf91, NOC3L, VSIG4, MED7, KRABD5, ATG4C, CUL2, ID2, RALGAPA2, RPL15, C1QTNF3, FBRSL1, MCTS1, TROAP, NQO1, REXO2, ZNF160, PTAR1, SAV1, H2AC12, MAP3K3, COMMD7, IRF4, RDX, FBXO5, LOXHD1, RNF182, NDUFA6, POGK, DEK, MOAP1, DOCK8, PTP4A2, GFOD1, PIM3, UBE4B, TBCA, TSLIG2, VPS39, CDK6, LDLR, EPN1, ASPM, DLGAP4, H4C3, LCN2, VWF, PNPLA4, ZNF121, CHST15, PRUNE1, ZNF253, MRPS35, ATP5PD, CYB561D2, MAPKAPK2, H2BC14, EIF4A2, CHI3L1, TMEM170A, ZNF577, PKMYT1, ZXDC, EIF1AX, AURKB, PACS1, NCR3, ENOPH1, PPP1R12B, ARL6IP5, TP53RK, ACYP2, KBTBD8, APCDD1L, TAOK2, KCNJ13, TLE4, MOCS2, TASOR, PIBF1, PEX13, RLIM, CLTCL1, TMX3, GMEB2, TBC1D17, ASPDH, TEX38, ZDHHC20, FAM240C, PIK3R4, ALAD, CCL4, EXOC5, IQCB1, ZNF836, ZBTB14, SRSF3, CFAP161, CTPS1, LOC122455342, H2BC7, KLHDC8B, ATP6V1H, MIEN1, FGD5, SNRPE, C11orf71, ZNF28, GGPS1, ZBTB1, CHRNG, ZNF791, LYSMD3, DHRS11, SLC27A5, REXO4, NFRKB, H2AC4, ZNF652, WDR89, LPCAT3, VSTM1, JMJD7-PLA2G4B, GTF3C6, SPCS3, SLC39A14, PRKACB, TBC1D14, PNRC2, CCDC51, SIGLEC15, TLE3, ZHX2, DHX33, DYRK1A, DDX21, FXR1, IL18BP, ZNF654, H3C8, GBA1, WNK2, ZNF146, GGACT, ZBED8L, ATAD2, PDIA6, RUNX1, C14orf119, TGFBR1, ZBTB41, ZNF821, PSMB4, WDR86, ZNF561, GSK3B, BCL2, SOFU1, ZNF17, ZNF24, XPNPEP3, MED9, PUS3, CHM, USP42, TTC33, CCT6A, MRFAP1, VAMP4, UBL5, ZNF195, TPCN1, SKI, ERCC5, FNTA, MSH6, MAT2A, WIPF1, IDI1, MUC6, INPP5D, ZNF232, SRSF2, TYW2, ADAM23, VDAC2, LRRC46, CHML, KIAA0513, SGPP2, KLRF1, JSRP1, LMBRD2, YJEFN3, BRCA2, SNRPF, STAG3, USP10, NUP214, KRTCAP3, PAK1, CLCN5, GSAP, KLHL22, ZNF850, LIN7C, H2BC3, BANF1, TOP6BL, SNX11, ANKRD12, CASS4, SH3BP5L, DHCR24, TSPEAR, NEO1, GLIS2, SLC45A4, ZNF473, FBRS, LAPTM4A, RANBP3, MSANTD1, NTSR1, ZC3H18, CRACDL, APAF1, ATXN7, TPK1, PREX1, CRYZL1, ZFAND3, ARHGAP32, H2AC13, VWCE, ZNF624, ALS2CL, PRH2, UHMK1, CYP2U1, XIAP, CCT3, KDELR2, MON2, ANKRD23, SEMA4D, IL17RB, QPCT, MYH7B, CRADD, LCMT2, GOLT1B, GJA4, SRSF1, U2SURP, PTPRN2, NCOA1, PPHLN1, NEXN, ARID3B, SEPTIN11, LSM2, TRIM17, CNIH3, PDCD2, KLC4, RHBDL1, RECQL, PANK3, LOC124906892, EEPD1, HGS, HHAT, FAM194C, KMT2B, POLR2D, CABP4, KRT73, CISH, YPEL3, RNF20, TMEM184A, STON1, BBS12, CCDC127, APOM, DNASE1L2, BRK1, TRA2B, TMEM116, ZNF816, NUP98, SHLD2, VPS37B, H2BC9, TPCN2, ZFP69B, GPSM3, POU2F1, DCUN1D4, RIC1, RGL3, BBIP1, HAUS6, MME, AP1M2, TAF11L2, KATNA1, TRNT1, FBXO4, ADAM19, YAE1, DIP2C, SLFN13, GNPTAB, IFT172, PIK3CD, PPP1CB, TMEM131, POM121, ZNF639, ANKRD49, ZNF256, ZBTB22, TSLIG3A, P3H4, ELL, TAF4, C14orf93, PMVK, TP53BP2, TMEM8B, H3C7, ANGPTL2, PELI1, KLHL9, LPP, CTDSP2, EP300, RPL9, UPP1, SETD3, PURB, SART1, ATAD1, MED4, NDUFC2, CUL5, ZBTB37, FGGY, SF3B1, PIKFYVE, ATP11B, NELFA, ACTB, RBM23, ARHGAP45, DUSP19, POLR2K, SNAPC5, PCGF2, MRPL24, SCX, INO80C, SPPL3, TMEM50B, WNK4, DPY19L4, PLGLB2, ZNF594, PPP3CA, INTS10, PPP4R2, PHF21A, RNF24, GZMB, EDRF1, CLPP, TRIM37, TMEM126B, B3GAT1, ZNF273, GPBP1, KLC1, ARMC1, ATG7, ZNF101, GOPC, MTERF3, MRPL11, ELL2, GRID2IP, UBE2R2, DERL2, SSBP2, PCNX3, ZNF384, TMED5, GTPBP10, C1GALT1C1, PPP2R5D, FOXN2, ANKUB1, TMED10, SOCS4, MAN2C1, SEC24B, AJUBA, DDIT4, UQCR11, TMCC1, GAB2, MMP21, TET1, SACS, LRRC18, CDA, PPL, PCMT1, RAB33A, LMTK2, ZNF888, TKTL1, HAL, NUTM2A, NCOA2, ZNF544, RBX1, PEX12, ZNF597, CEP350, ACP1, NANP, RAB7A, RELCH, SELENOI, ABCC5, NMRAL1, ZNF628, MOB3C, DHX29, MAP3K1, NOP9, COX17, RGS14, SPATA33, IFI30, DENND1B, MICU1, FSCN1, TOP2A, PRPF40A, MANBA, ZC3H13, KRCC1, TACO1, IQSEC1, JOSD1, EXOC8, PLCB1, CEBPG, ATRX, MS4A7, COX7A2, DENND1A, TRAPPC13, C5orf24, ZMYM6, TFCP2, SKAP2, HPD, CLMB, TGDS, GDI2, ATP6V1F, MRPL12, SEC24C, FPR1, C2CD5, FBXW7, CLK1, TTLL9, CSGALNACT2, BEGAIN, DENND1C, CHMP2A, ANKRD17, BTBD6, H4C13, ZNF420, PCNX1, GAK, ZCCHC18, CACNB4, TP53BP1, KLHL26, HSPA8, TPX2, POGLUT1, BMERB1, ICE2, BIRC3, ABHD2, CHTOP, ZNF468, REST, MOSPD3, UBE2Z, FLT1, ZNF614, ZNF578, ZFP90, NLRP12, WDFY4, CPEB2, NMD3, IPO11, SF3A1, TADA1, RUBCNL, BAG5, CCM2, UBA2, DNAJA2, PNKP, CD48, RUNX2, TAF1D, MTHFD2, SLAIN2, SAMD4B, KTN1, VTI1A, TSN, ZNF616, LUC7L3, CCDC6, TIPIN, WBP11, GRPEL1, KPNA3, RNF138, SLFN12L, UIMC1, ZBTB20, CXCR2, YIF1B, SUB1, IL18R1, FBXO46, AEN, TIMM9, KDM2A, OR52K2, EIF5, FAAH2, H2BC10, MSANTD4, ZMYM5, KDM6B, RPS24, MSMO1, PSMB5, SNED1, METTL23, TMEM33, B4GALT2, RABGAP1, EPC2, TMEM126A, TMTC2, PCIF1, FBXL17, BET1L, KIF18B, ANTXR2, CHEK1, H3C3, STAT3, CDAN1, MYLIP, RPL7L1, LTO1, VPS18, LRFN1, ATG13, POLR2M, IST1, RB1, TBC1D22A, NABP2, S100A11, TRPC5, SUZ12, MAU2, ZZEF1, ZNF649, RBMX, MRPL3, SERPIND1, H1-5, TOMM22, CEP164, EIF2S2, TRPS1, GLT8D1, C2CD2L, THAP5, NASP, VPS13D, LFNG, ASPSCR1, COPA, PRH1, PATL1, PAK1IP1, MRPL35, SOAT1, RBBP6, ABCF3, ZNF763, SNX27, SKIL, CAMTA2, SIPA1, BLM, ZNF135, PPP1R16A, DAAM2, BRAF, PDE12, TSC22D4, IFT122, FERRY3, STK4, PPP6R2, STK36, XTBD1, RHNO1, MANF, POPDC2, UBE2A, BTBD1, PRXL2C, PLCD1, PCYOX1, ANP32E, MIER1, PSMB6, AMY2B, ORMDL2, ABCD3, NUAK2, ATL3, ECM1, PADI4, STK40, ELOVL6, P2RX1, MYPOP, SELENOH, CMPK1, SPHK2, CCDC117, CDC40, CFAP298, RPRD1B, IP6K2, ST8SIA1, GZMA, IER3IP1, CSAD, PIPOX, CAT, SENP5, RSRP1, GEMIN2, MYO1A, MORC3, SHPRH, ZP3, MLF2, PALB2, DERL1, ZNF550, MEGF9, TAGAP, ZFP82, CREBBP, UBN1, ZNF213, GGCX, EIF4G3, EIF4E, FBXL19, ABCG1, RBMS2, IGF2R, GLO1, ZNF22, TNC, CYB5R2, NCR1, PLCL1, YTHDF2, MRPS6, NANOS1, HSD17B12, NR1H2, ALOX5AP, USP3, FAM185A, PHAX, SLC38A2, FTO, PLEKHA2, PHF24, PSMA7, ZFP1, WASHC2C, EVC2, AATF, TNFAIP8, NUCKS1, FNDC3A, SLC12A6, CCNJ, GMFB, MRPS17, DAPK1, ZMAT3, MID1, TSPAN16, MRNIP, AVL9, ATP7B, SRP9, PRELID3B, MAP3K5, LIPT1, PHETA1, DCUN1D5, ZNF592, MAPKBP1, PI3, PPP6R3, IL6R, RAPGEF2, GIGYF1, FIGNL1, STMN1, ETV6, CHERP, CBLL1, MIS12, ATG4A, EXOC4, MID2, MAP3K6, CBFB, GPR155, ZSWIM8, STAG2, WDR20, LPAR6, MTHFD1L, SLC22A15, TMCC3, ZNF37A, WDR91, STRIP1, FLCN, BLOC1S6, BTD, C8orf76, BATF, FN3K, PLEKHG5, COL6A6, PIK3R5, EGLN1, APBB3, MYO5B, CD300H, EIF2A, TNPO1, LYPD8, EI24, ZNF540, LDHD, TIMM10, CEMIP2, OLFML2A, PTPN22, GNPTG, ACTR3, XPR1, C2orf15, METTL24, APBA3, AP5Z1, CENPE, SNX6, RETN, VMA21, HLA-E, ATP2A1, STYX, MAGEE1, COA5, CEACAM4, ZC2HC1C, DIPK1A, SP2, BCAS3, UNK, RPL7, PEX2, MFAP4, ANKFY1, HECTD2, SLIRP, SGO2, SLC60A2, SIK2, POLR3F, CMIP, WDHD1, ARID3A, FOXJ3, ZNF678, GLUD1, LSM5, STAM, CEP20, HERPUD2, GTF3C2, DYNC2LI1, TBC1D30, ESPL1, SIPA1L1, ATP6V0A1, TSC22D2, SMC2, ZNF525, RSKR, CEBPZ, PPIA, ADGRE3, PDSS2, MAP4K2, VWA5B2, UBR5, CUBN, WDR17, CNNM2, ZWILCH, MINDY1, GXYLT1, KANTR, XRCC3, RNASEH1, YEATS2, GON7, TMEM9B, CORO1C, TUBG1, TNKS, ZNF320, RNF185, PRKD2, ZNF543, AREL1, N4BP2, ITIH3, LYRM9, PHF6, RNF214, BRMS1, ZNF664, KRT72, TUBGCP3, SRCAP, TMEM92, IL4I1, SPATA25, ASTN2, ZNF516, PTCD3, BRD8, NUDCD1, PDZD8, NR2C2, RBAK, ZNF644, FBXO45, LRRC75B, MANEA, RBM39, PDIA5, IFNGR2, ZNF212, ZMIZ1, OSBPL11, LCP1, ZNF780B, PYGB, KIAA0319L, RPS6KC1, ZNF613, SGMS1, ZNF141, ZNF414, TMED2, APBB1IP, ABL2, LGR4, SUGP1, SNIP1, SKA2, REXO1, GIMAP2, GABRR2, SOX12, MID1IP1, ABRACL, LARP4, ZFAT, AGO4, IP6K1, CENPF, ATG2B, BZW1, MROH1, CCSER1, SLC66A3, IFT52, EID1, BTLA, ATOSA, RPL17, THUMPD1, DENR, BTN3A2, ZNF675, ZSCAN12, SGO1, PURA, PRMT9, ETDC, UNKL, UNC5CL, POLE3, IRAK2, GLYR1, THAP2, DNAL1, SPATA2, ZC3H15, TMX4, SLC25A25, MYO1G, AFDN, ZNF71, SLC35B2, ELP1, ACAD10, SRFBP1, SLTM, PARP16, OTUD5, MAPK6, CDC42SE2, CDK4, MAP4K4, SMIM15, STK10, SET, CUL9, FSD1, TRIM24, ZNF285, CST7, SULF2, LCLAT1, PLEKHJ1, MEF2D, SAR1B, UBAP2L, RELA, LAIR2, MTHFS, BABAM2, RPL27, PIK3CG, ABTB3, VPS13B, GPR173, POP5, GLS, PPFIBP2, RAB8B, ZNF254, DSP, RHOC, MSRB2, MYO1F, IPO7, PHC2, CYP4F3, TPR, ST3GAL3, CEP57, RANBP6, BAZ2A, RNF125, MAP3K8, ANKS1A, SPON2, INSIG2, OGFR, UBL3, CNOT3, B3GALNT2, BASP1, SINHCAF, SLC26A11, GADD45A, ATP13A3, MYO9B, ILKAP, TGM1, DPH6, USP19, AKAP13, SAP130, FAM20C, ACER2, LSM7, COX5A, ZNF549, PITPNB, TPT1, HCLS1, ATP8A2, GPR171, FRMD4B, CAPZA1, PDRG1, GARRE1, GPN1, ATF4, PIF1, ZSCAN10, ZFYVE26, CLASRP, ERBB2, RCN1, MBD6, BCDIN3D, FBXL3, YTHDC1, LITAF, CRBN, BRPF1, MCPH1, H2AC15, COG3, HDGFL2, PPIG, NUDT8, TIPRL, NEDD9, ZMYM1, NCAM1, SH3RF3, TP53INP2, GLMN, MYCBP2, RASSF3, TMED7, GLCCI1, JCHAIN, SUMO3, XXYLT1, INTS3, PICALM, ZNF280D, RAD51, INSIG1, CFH, STAR, SLC44A2, ASB16, NADK2, PPM1E, ZNF283, ORMDL3
Column: ALZ-21-e70982-s001.xlsx-Transcriptomewide_associations-Table_S3_transcriptome_wide_associations_with_brain_amyloid_at_FDR_significance_levels_p_fdr_0_05

Genes (1466): ZWILCH, AP5Z1, IL17RB, ARHGAP25, C2CD5, CSRP1, GEMIN2, VWCE, ZSCAN10, UNC5CL, TOMM40L, PPFIBP2, GLIS2, CHM, H4C6, UBA2, CCT6A, PDRG1, VPS37B, NCOA1, ACTR6, SLC30A6, NABP2, RPL7, GADD45A, RBM39, ATG13, NUTM2D, INTS6, ATP7B, EIF4A2, FAM20C, VTN, GPR173, MRPS6, ZNF597, ZNF525, MOB3A, ABHD2, ATG7, GAB2, RNF185, CDK6, PHC2, SMIM20, BLOC1S6, GLYR1, ERBB2, MSH6, CHRNA10, HDDC3, FAM194C, FNTA, PDE12, MAP4K4, SOCS4, INSIG1, TNPO1, SACS, LRRC17, PELI1, FXR1, TACO1, ELP1, RCN1, KBTBD8, SS18L1, HSD17B12, PHF21A, CEP350, STON1, TRNT1, TBC1D22A, TBC1D5, CYP4F3, OTUD5, IL6R, C14orf119, MAN2C1, PPL, GABRR2, SMPDL3B, ZNF879, ETDC, MORC3, POM121, AMDHD2, S100A5, GOLT1B, LPCAT3, SLC44A2, IQCB1, FTO, DNASE1L2, POGK, TFCP2, HECTD2, ATP6V0A1, TTC33, RPL15, TP53BP1, RERE, GGA3, POP5, SGPP2, SLTM, CRADD, GRTP1, PIPOX, C2orf15, RBM7, NLRP1, C14orf93, ETV6, ZNF420, REXO1, GIMAP2, POGLUT1, RBM8A, SLC38A2, SCOC, SOX10, WNK4, MAP7, NLRP12, TMED7, LDLR, LSM5, H3C2, ZNF254, CBX3, TAF4, UNKL, MME, ZNF836, CFH, TMED2, LTO1, SFSWAP, CHORDC1, CCDC117, SGMS1, LIPT1, ILKAP, KRCC1, STMN1, FN3K, PPIA, BABAM2, PHF6, MSH2, ASPM, SET, CTSO, WBP11, COX5A, BRAF, ZC3H15, ZMYM5, MIEN1, PI4KA, PPP6R3, NIPSNAP3B, PRMT9, SP2, SLIRP, ITPK1, INSIG2, TMED5, UBL3, ATP6V1H, PMVK, LCP1, NR2C2, TMEM126B, TROAP, ITIH3, ATP13A3, CCT3, RAD51, NANP, RAN, C11orf71, H3C7, PPHLN1, ACYP2, PIF1, PTPN4, ASTN2, ACBD6, RPAP2, ZNF302, UBE2R2, PITPNB, KRABD5, TSN, BIRC3, APCDD1L, CCL4, RABGGTA, RNF214, CCDC171, SART1, PIM3, GMEB2, PPP3CB, TAF9, MZT1, TLE4, ZXDC, DAZAP2, SULF2, RNF138, SSBP2, CASS4, RBM23, STAG2, ZBTB1, ZNF763, STAM, QPCT, POPDC2, ZNF664, EEPD1, CFAP298, PTPN22, UIMC1, H2AC13, KLHL9, COPA, PCNX3, WIPF1, PPFIA1, ZNF256, UNK, LAIR2, CDK5RAP1, ZNF317, RUSC2, TOP6BL, H2AC15, SLC25A25, NOC3L, GZMB, P3H4, ERN1, ATG2B, EIF2S1, COPS8, ATAD1, ARL4C, CHST10, ZNF791, SPATA2, ANKRD12, ZNF628, SETD1B, BTBD6, TRAPPC13, HNRNPLL, TMEM170A, YTHDF2, STK36, WDR17, CHRNG, PAK1, PPP3CA, TUBGCP3, YEATS2, VSIG4, EXOC5, TRAPPC9, BMP2K, USP10, JARID2, GRPEL1, ZNF649, CACNB4, NANOS1, SRSF6, C12orf43, APBB3, NCAM1, ITGB1BP1, C11orf58, NCOA2, LOC102724971, FSD1, PADI4, PSMB5, ACADM, C1GALT1C1, TP53INP2, NEDD9, ANKS1A, SLFN13, FAM193A, ASB3, ZNF578, SIPA1, CEACAM4, EXOC8, GREB1L, TMEM18, MAPKBP1, TUBG1, POLR3F, APBB1IP, PIK3R5, H4C3, INPP5D, LAPTM4A, H2BC17, H2BC14, UBE2A, MIER3, HPCAL1, NCK1, GINS3, TSLIG2, RNF20, PACS1, SEC24C, ZNF292, EDEM3, PIK3R4, STK4, PCGF2, SGO2, SLC27A5, PIKFYVE, ATP11B, CCNT2, ADAM19, OSBPL11, ACTR3, YJEFN3, ZNF850, ARL13A, NUP98, PHAX, MRNIP, CLPP, TOM1, NGRN, LMTK2, MYCBP2, BASP1, GPHN, VAMP4, RUNX1, ZCCHC18, WDR86, IPO7, FBRS, RGL3, MRPL35, TMEM167A, RB1, ESPL1, ABL2, ANKFY1, APOBEC3D, SLAIN2, ZSWIM4, NRAS, MLF2, ZNF613, CHMP2A, RGS16, PTPRN2, RETN, ACE, CREBBP, GOPC, RSKR, NUDT8, RAB6A, SF3A1, CCDC57, UGCG, ATG4C, TPK1, ZNF280D, EIF1AX, TAF13, TBC1D30, ZFP90, MEGF9, ZSCAN22, MTHFD2, CALCOCO1, NASP, NMD3, CCSER1, OR52K2, MYO5B, FOXJ3, GLMN, FBXW7, TMCC3, RNF139, ATP5PD, TMEM131, EIF4E, RPL9, IPO11, TAS2R14, SCAP, RLIM, IMMP1L, EIF2A, REST, TXK, CUL2, SRFBP1, MYO9B, ATP8A1, ZNF550, PDCD2, MED7, SLFN12L, PSMA7, UBR5, PRKCB, MID1, NIPBL, PNPLA4, BATF, TIMM10B, H2BC9, PDGFRB, CNNM2, PPP1CC, CXorf58, TRPC5, MON2, ZNF283, ASF1A, CCM2, SINHCAF, MYO1G, CAPZA2, COX17, SYT2, NCR1, NADK, TSPEAR, PPP1R16A, SELENOI, PURB, ITM2B, PKMYT1, TET1, ZNF260, ZNF540, PHTF2, ZNF577, FAM185A, PRH1, BOD1, USP3, MOCS2, TUBA4A, CRACDL, GLCCI1, UPP1, ZNF175, SKI, ENPP4, UBOX5, CHEK1, PITPNM1, SYT11, VPS39, ZNF780B, KDM2A, GIT1, MRPS35, PTCD3, ADTRP, AFG2B, BMERB1, BCL2, NOP9, TOP2A, FERRY3, UBN1, MOB3C, NLRX1, NPTN, KDM6B, ANGPTL2, TMED10, PNRC2, H4C13, ZNF121, GON7, PI3, GPRIN3, MRFAP1, ZNF675, POTEE, CXCR2, MSMO1, TPT1, JCHAIN, DIP2C, SLC45A4, PZP, WDFY4, TMX3, LFNG, RAB8B, PYGB, INO80C, NOL11, NFRKB, TGFBR1, SKIL, FLCN, NEO1, RABGAP1, SEPTIN11, KDELR2, XXYLT1, TAGAP, TIMCC, PSMB4, ASPSCR1, MAML3, TMEM8B, LITAF, KANTR, SPHK2, CEBPZ, TBC1D17, FAM120A, PLK1, SMIM15, IPO8, AEN, ZBTB37, NCR3, RAF1, CBFB, RFX3, VWA5B2, AATF, MRPL24, SNX27, RPGRIP1, SNED1, MCM4, H2AC4, FBXO4, KLC1, YAE1, ZSWIM8, MAP4K2, CEP164, SYNCRIP, HPD, ZHX2, ZNF816, ZC3H18, GNPAT, IL4I1, TMPO, ZMAT3, IMP3, NDUFC2, ZDHHC11, MED13L, CORO1C, PLCL1, ZNF24, TRIM17, RELA, HSPA8, GGCX, SELENOH, CDV3, CDC40, PEX2, LPAR6, LRFN1, ZBTB14, PHF12, ZNF624, ALS2CL, STK10, PIBF1, EEA1, PTPN2, MIS12, KIAA0513, LILRA2, N4BP2, VPS29, BZW1, PIK3CG, ASB16, SKA2, TSC22D2, H2BC10, ZNF236, MAP3K8, IFT122, ARHGAP45, MAU2, GTPBP10, TIPRL, BTBD1, RFLNB, THOC7, TPR, SMC5, SLC39A14, ATL3, MAP3K1, FXN, DDIT4, LSM7, GALM, WNK2, AREL1, ABTB3, MSANTD4, KRT72, CTDSP2, B3GALNT2, BIN3, CAT, GAK, SREK1IP1, SGO1, RBBP6, PALB2, SPPL3, ZNF639, BBIP1, CLK1, APAF1, SRSF1, CYP2U1, AMY2B, RBPMS, MAMLD1, SOFU1, GDI2, DHX33, DHRS11, PEX13, TASOR, HCLS1, H2AX, TMEM116, TIMM44, YIF1B, BEGAIN, GIGYF2, CTSG, FBXL19, XPNPEP3, DAPK1, GPSM3, WASHC2C, SUMO3, RRM2, PGM1, SPDYE18, OLFML2A, P2RX1, IQSEC1, SOAT1, SEC16A, PPIG, ZNF678, FGGY, EIF4G3, SLC12A6, ZFAND3, RBMX, VSTM1, TADA1, CASC3, CYB561, MTHFS, ATG2A, ZNF813, ATOSA, SRCAP, CMTR2, SIK3, PHF2, VTI1A, GARRE1, CISH, MSANTD1, TIMM9, TMX4, GLS, RWDD2B, CPEB2, TKTL1, PPM1B, ATP2A1, AVL9, RPS6KC1, HSF1, PIGS, UBE2K, WIZ, ANTXR2, DIPK1A, CNOT3, BRK1, IGF2R, H1-5, AURKB, TMCC1, ZP3, XRCC3, ATRX, THAP2, TRPM7, PHETA1, ABRACL, ABCC5, EPC2, TBC1D14, PCIF1, HYCC1, RUBCNL, TAOK2, RNF24, CORO7, HMGB1, APOM, BNC2, GBF1, VPS13B, FEM1B, CLMB, KLC4, ZNF775, RALGAPA2, TMEM50B, TIMM13, BANF1, LMBR1L, PIP4P2, SIPA1L1, UBAP2L, ZNF473, PPM1E, MYLIP, SETD3, TSC22D4, SNRPF, ZNF654, SBDS, MS4A7, ZNF614, NADK2, SAR1B, FBRSL1, HSPA14, ZNF644, COL4A3, ZNF146, ZBTB20, SCAF8, FBXO46, DNAJC11, CASP3, TP53RK, NTSR1, TTC14, MYO1F, REXO4, BTLA, SLC26A11, SOCS2, ZNF37A, THUMPD1, SACK1G, ZZEF1, MCPH1, TSLIG3A, UGGT2, ZNF468, TNKS, SUGP1, CEP57, PRXL2C, ACP1, RGS14, YTHDC1, SNRPE, TNC, GNPTG, PELI2, DAAM2, ZNF561, FRMD4B, OGFR, ANP32E, MAP3K3, RPRD1B, SF3B1, CCDC127, BRMS1, DERL1, WWP2, CYB5R2, PTGES3, PIK3CD, MED4, PLCD1, RUNX2, UHRF2, SNX11, NQO1, RAVER1, WDR91, DDX21, ZNF134, ZBTB41, CNIH3, INTS1, PCNX1, KRTCAP3, ACAD10, MRPL3, MTERF3, H2BC3, AFDN, GIGYF1, H2AC14, CEBPG, TEX38, KLHL17, MRFAP1L1, H2BC7, ELMO1, ALOX5AP, CBLL1, MAP1B, CRIPT, IDI1, IP6K2, EXOC4, SOX12, CD48, SIGLEC15, PDZD7, EGLN1, CUL9, MSRB2, ZNF414, TNFRSF10C, PPIAP40, TMEM92, TPCN2, IFNGR2, ZNF619, SREBF1, VWF, BFAR, RBX1, ARHGAP32, MANBA, RANBP3, BTN3A2, EPN1, SDF2L1, ZNF621, CDA, GPR155, SUB1, SRP9, ZNF821, POLR2M, PICALM, HOXB3, ZNF25, NUDCD1, FBXO45, ZMYM6, BAZ2A, H3C3, FAAH2, POLR2D, PPP6R2, POTEJ, VMA21, MAT2A, POLE3, ZNF253, ZNF195, FAM240C, ZNF28, GNPTAB, RBAK, DLGAP4, BBS12, RFX1, MANEA, UPF3A, XTBD1, ATP5ME, USP19, MYO1A, SEC63, KLHL26, KMT2B, CDC42SE2, RELCH, ICE2, PSMB6, TMEM33, LDHD, PDIA5, SLC66A3, WDR89, ATG4A, CGGBP1, B4GALT2, JAK1, TBCA, DUSP5, ASPDH, ADGRE3, VPS18, FBXL3, CD69, ABCA1, RBM47, RNF182, NEXN, CEP20, ST3GAL3, BRCA2, MOAP1, MEF2D, ECM1, MCTS1, C8orf76, ADAM23, POU2F1, KLHDC8B, ARID3A, TNFAIP8, SNAPC5, IER3IP1, RAPGEF2, GLO1, MYPOP, METTL23, PAXBP1, SPNS2, ZDHHC20, PPP1CB, DUSP19, NT5DC1, BLM, MID1IP1, APBA3, TOMM22, MYH7B, KTN1, SLC60A2, ORMDL3, ABCF3, KCNJ13, MOSPD3, ELP5, PDSS2, ZNF91, ABCD3, ARHGEF11, UGGT1, SPIN2A, BRPF1, SCX, PAN3, ZNF549, TMTC2, NUAK2, ZNF518A, STAT3, PNKP, NRM, SENP5, EIF3E, MAPK6, SLC35B2, CUX1, ZBED8L, CCN3, HSPA4, HERPUD2, TIA1, ELOVL6, KLRF1, STX5, TGDS, PPP4R2, PLET1, ORMDL2, FBXO5, STAG3, STAR, ACTB, DEK, DENND1C, ZNF652, TANC2, PPP1R12B, BTD, PURA, EID1, CENPF, MIER1, ST8SIA1, CFAP161, LUC7L3, PRH2, CDK4, NELFA, B3GAT1, PRPF40A, ELL, GBA1, ERCC2, CSAD, PRKACB, CCDC9, TRNAU1AP, GMFB, TTYH1, TTLL9, ARID5B, SMURF1, TRIM37, CENPC, SPTBN5, PLEKHA3, PLEKHG5, ZFP69B, SH3BP5L, LPP, PIGC, ZC2HC1C, CDAN1, SDCBP, FIGNL1, CTPS1, WDR5B, IER5, VBP1, COP1, HGS, SERPIND1, KIF18B, ERC1, XIAP, TAF11L2, LRRC75B, GRID2IP, TMEM128, ANKRD23, VPS13D, CD63, PLGLB2, SIN3B, DYNC2LI1, STX11, STK40, SYNJ1, DACT1, ATP5MF, PLCB1, CUL5, LRRC46, DOCK2, PEX12, TGM1, BRD8, PHF24, ZNF384, SLC50A1, FSCN1, HPRT1, DPH6, DENND1B, CCDC6, H3C8, TLE3, MTHFD1L, JOSD1, MSRA, PRUNE1, CMIP, DOCK8, ATP6V1F, SRSF2, DERL2, U2SURP, REXO2, ARID3B, C2CD2L, RHNO1, TMEM9B, WDHD1, CST7, S100A11, WDSUB1, RASSF3, GLT8D1, SH3RF3, ELL2, RAB7A, PREX1, ZNF212, CLCN5, INTS10, SPATA33, ATF4, CFAP97, B3GALT6, AGO4, SPINT1, ANKRD17, TNFSF15, STYX, SLF1, BET1L, RSRP1, SPCS3, IP6K1, TYW2, EIF5, TRIM59, KLHL22, RPL7L1, PATL1, ZFP82, GPBP1, INTS3, ZSWIM5, PARD3, PDIA6, CEACAM8, KLRC4-KLRK1, GZMA, GABPB1, TMEM97, CHERP, MMP21, IL18BP, ZNF273, NUTM2A, CHST15, SLC52A1, METTL24, IRAK2, ANKRD49, CUBN, GTF3C2, PCYOX1, NR1H2, ZNF213, THAP5, COPS2, SKAP2, ZNF141, TUG1, CEMIP2, ZNF71, KPNA3, FGD5, HNRNPK, ID2, UBE2Z, ZFYVE26, MRPL11, COMMD7, SIK2, SRSF3, ZNF592, FOXN2, ZNF232, TRIM24, HAUS6, ZNF543, UBTD1, RHOC, H2BC13, GPATCH1, HAL, RBM17, FNDC3A, XPR1, WDPCP, UHMK1, BCAS3, CYB561D2, MSTO1, NUCKS1, SEC24B, VDAC2, CAPZA1, ATP8B3, TRPS1, ARHGAP26, RNASEH1, SPI1, NUP214, WDR20, ZNF22, PLEKHA2, MROH1, SMC2, ZNF101, IFT172, ARL6IP5, HDAC2, EP300, ARMC1, CENPE, TAF1D, TRA2B, AKAP13, RPL23, AP1M2, ZNF320, GPN1, CIB1, FLT1, ZNF516, HHAT, WDR7, MANF, SPATA25, PCBD2, TPX2, ZNF888, MAP3K5, MAP3K6, DHX29, BAG5, TSPAN16, ZNF285, SEMA4D, LDHA, H2AC12, MRPL13, RPL27, ZSCAN12, ARLN, LIN7C, PRELID3B, RTL5, COL6A6, ZNF135, GTF3C6, ATAD2, ZNF250, CAMTA2, THAP8, CRBN, ARID1A, CLASRP, MBD6, COG3, NMRAL1, STRN3, LYSMD3, UQCR11, SEMA3C, ZNF544, LMBRD2, RIC1, MFAP4, TIPIN, ATXN7, PAK1IP1, CABP4, RSL24D1, PLEKHJ1, DNAL1, EYS, ANKUB1, CMPK1, GTF2H5, CRYZL1, C5orf24, ZNF17, PCMT1, CLTCL1, LOXHD1, LYRM9, CD300H, LSM2, LYRM2, LARP4, MYB, EI24, ZC3H13, DARS1, CDC20, ZFP1, MID2, PRSS53, EDRF1, NDUFA6, DENND1A, DTX2, TPCN1, GSK3B, PARP16, TMEM126A, MED22, SAP130, MLC1, NPHP4, JMJD7-PLA2G4B, RNF125, SLC22A15, SHPRH, CYTH3, ZNF497, GNRHR, ZFAT, UBA6, HDGFL2, FPR1, ZNF583, FBXL17, ACER2, PDZD8, RBMS2, JSRP1, IRF4, DCUN1D4, LYPD8, GSAP, GGPS1, ZFP3, ZNF616, ZDHHC11B, PUS3, FGD3, LCN2, CCNJ, YPEL3, DCUN1D5, MRPS17, UBE4B, SUZ12, SOCS1, DPY19L4, LCLAT1, SAMD4B, LRRC18, UBL5, MINDY1, DSP, SNIP1, DHCR24, TMEM184A, SMARCA5, REEP1, APBA1, CHML, GFOD1, SPON2, MUC6, KATNA1, RPL17, DENR, RDX, ALAD, CHI3L1, MRTFA, GJA4, BICRA, AJUBA, GGACT, MRPL12, CCDC51, MRPL19, MAPKAPK2, PPP2R5D, BARD1, RPS24, ZBTB22, PTP4A1, MICU1, ZBTB33, PTP4A2, PRKD2, TGFBR2, GLUD1, SNX6, SDHC, ZNF268, PTAR1, ANGEL2, DYRK1A, ZNF160, ZMYM1, IST1, ERCC5, TP53BP2, KRT73, ENOPH1, PSPC1, R3HDM2, GPR153, LCMT2, SAV1, COX7A2, ABCG1, KIAA0319L, MMAB, HLA-E, IFI30, IFT52, C21orf91, USP42, ZNF594, GPR171, POLR2K, RHBDL1, ZMIZ1, BDH2, LGR4, GXYLT1, PANK3, RANBP6, C1QTNF3, COA5, BCDIN3D, TMEM50A, CSGALNACT2, LIMK1, ATP8A2, BTF3L4, DNAJA2, STRIP1, SHLD2, MAGEE1, RAB33A, IL18R1, ZDHHC21, RECQL, CTDP1, EIF2S2, TIMM10, EVC2, MED9, CHTOP
Column: ALZ-21-e70982-s001.xlsx-Transcriptomewide_associations-Unnamed_1

Paper: PMC12715697
